Paper: PMC7488246
Source: Rummagene, which extracts columns of genes from supplementary tables. Genes are given as human symbols even where the study used another organism, and not in the table's order.

Column: 12864_2020_6923_MOESM8_ESM.xlsx-TableS8-Unnamed_8
Caption: red, blond, brown and dark hair color, the same scale as HIrisPlex-S (Additional file **8**)  Additional file 8 Table S8. Top SNPs list for North Eurasian pooled dataset for hair color prediction
Genes (87): ABCA4, ADCY9, ADGRG6, AHCY, AMACR, ARSB, BAIAP3, BNC2, CACNA2D3, CDT1, CFAP43, CHMP1A, CNTN5, COPB2, CPNE7, CTXND1, CYBA, DBNDD1, DCHS2, DCT, DEF8, DRC4, EDAR, EPHA3, FANCA, FBXW11, FLNB, FOXP2, GCC2, GLB1, GLI3, GMDS, GNPTAB, GRID1, GRIK1, HERC2, HEXA, HEXB, HJURP, IDS, IFRD2, LNX1, LRBA, MAB21L2, MC1R, MROH2A, NSDHL, NTN1, OCA2, PADI3, PAPSS2, PIEZO1, PLCB1, PLPP4, PLTP, PLXDC2, PRDM16, PRDM5, PREP, RASSF3, RIN3, RPL13, RXFP3, SDK1, SEMA6D, SETBP1, SLC17A5, SLC17A8, SLC24A4, SLC24A5, SLC35F3, SLC45A2, SPIRE2, SUMF1, SUPT3H, TCHH, TCTN3, TGM3, TGOLN2, THADA, TMTC2, TP63, TYRP1, VAX1, VPS9D1, XPNPEP1, ZNF276

Column: 12864_2020_6923_MOESM3_ESM.xlsx-TableS3-Unnamed_8
Caption: The final top SNPs list consisted of 256 SNPs (Additional file **3**)  Additional file 3 Table S3. Top SNPs list for North Eurasian pooled dataset for eye color prediction
Genes (67): ABCA4, ADCY9, AGAP3, ANKRD11, AR, ARSB, BNC2, CACNA2D3, CARD14, CNR2, DBNDD1, DCHS2, DCLK2, DEF8, DPEP1, EPHA3, FGFRL1, FLNA, FOXP2, FSTL4, FUCA1, GATA3, GLB1, GLI3, GMDS, GRID1, HERC2, HEXB, HYAL2, HYAL3, IDUA, LNX1, MACF1, MROH2A, NAGLU, NSDHL, NTN1, OCA2, PAPSS2, PAX3, PAX7, PIEZO1, PLXDC2, PNPLA6, PRDM16, PREP, RIN3, RUNX2, RXFP3, SAXO5, SDK1, SEMA6D, SLC24A4, SLC26A1, SLC35F3, SLC44A4, SLC45A2, SUPT3H, TBX15, TGOLN2, TKTL1, TMTC2, TP63, TPCN2, VPS9D1, ZFP36L2, ZNF358

Column: 12864_2020_6923_MOESM5_ESM.xlsx-TableS5-Unnamed_9
Caption: For regional datasets the score 2 was assigned to SNPs that were in top **5**  Additional file 5 Table S5. Best SNPs lists for regional datasets for eye color prediction
Genes (24): ABCA4, ADAM28, AR, BNC2, CACNA2D3, CHMP1A, DCHS2, FLNA, FLNB, GLI3, GRID1, HERC2, HEXB, IDS, OCA2, PAX3, PAX7, PIEZO1, SLC36A3, SLC45A2, THADA, TP63, TYRP1, UQCC1

Column: 12864_2020_Article_6923.nxml--Gene
Caption: which is an additional confirmation that these SNPs have a strong predictive power (Table **3**)  The list of 36 best North Eurasian SNPs for eye color predictionHERC2Intergene spacerPRDM16OCA2C19orf45TP63SUPT3HGRID1SLC24A4NTN1ZNF358MIR944GLB1CACNA2D3LOC100506746C5orf64HEXBRUNX2GLI3
Genes (15): CACNA2D3, GLB1, GLI3, GRID1, HERC2, HEXB, NTN1, OCA2, PRDM16, RUNX2, SAXO5, SLC24A4, SUPT3H, TP63, ZNF358
